Paper: PMC4732616 (part 3 of 4)
Source: Rummagene, which extracts columns of genes from supplementary tables. Genes are given as human symbols even where the study used another organism, and not in the table's order.

Column: pone.0148039.s004.xlsx-S4_Table-Unnamed_1
Genes (742): AAK1, AARS1, ABCD3, ABI1, ABI2, ABLIM1, ABR, ACBD5, ACLY, ACO2, ACP1, ACSL3, ACSL6, ACTB, ACTN1, ACTN2, ACTN4, ACTR1A, ACTR1B, ACTR2, ACTR3, ADD1, ADD2, ADD3, ADGRL1, AFDN, AFG3L2, AGAP2, AHCYL1, AHNAK, AK1, AK5, AKR1A1, AKR7A2, ALDH2, ALDH6A1, ALDH7A1, ALDOA, ALDOC, AMPH, ANK1, ANK2, ANK3, ANKFY1, ANKS1B, ANXA2, ANXA5, ANXA6, AP1B1, AP1S1, AP2A1, AP2A2, AP2B1, AP2M1, AP2S1, AP3B2, APOD, APOE, APOL2, AQP4, ARF1, ARF3, ARF5, ARHGAP21, ARHGDIA, ARHGEF2, ARPC2, ARPC3, ATAD3A, ATAT1, ATIC, ATL1, ATP1A1, ATP1A2, ATP1A3, ATP1B1, ATP1B2, ATP2A2, ATP2B1, ATP2B2, ATP2B3, ATP2B4, ATP5F1A, ATP5F1B, ATP5F1D, ATP5ME, ATP5PO, ATP6V0A1, ATP6V0D1, ATP6V1A, ATP6V1B2, ATP6V1C1, ATP6V1D, ATP6V1E1, ATP6V1G2, ATP6V1H, ATP8A1, BAG3, BAIAP2, BASP1, BCAN, BCAS1, BIN1, BLVRB, BRSK1, BSN, C1QC, C2CD5, CA2, CA4, CACNA2D1, CACNB4, CACYBP, CADPS, CAMK2A, CAMK2B, CAMK2D, CAMK2G, CAMKK1, CAMKV, CAMSAP3, CAND1, CAP1, CAP2, CAPG, CAPN5, CAPZA1, CAPZA2, CAPZB, CASK, CASKIN1, CBR1, CBR3, CC2D1A, CCT2, CCT3, CCT4, CCT5, CCT6A, CCT7, CCT8, CDC42BPA, CDC42BPB, CDH13, CDH2, CDK5, CEND1, CEP170B, CFL1, CHCHD3, CHCHD6, CHMP4B, CISD1, CIT, CKAP4, CKAP5, CKB, CKMT1B, CLASP2, CLIP2, CLTC, CLU, CNDP2, CNP, CNTN1, CNTN2, CNTNAP1, CORO1A, CORO1C, CORO2B, COX5A, COX5B, COX6B1, COX6C, COX7A2L, COXFA4, CPNE5, CRIP2, CRMP1, CRTAC1, CRYAB, CRYM, CS, CSE1L, CST3, CTNNA1, CTNNA2, CTNNB1, CTNND1, CTNND2, CYBRD1, CYFIP1, CYFIP2, CYRIA, CYTH2, CYTH3, DARS1, DBN1, DBNL, DCLK1, DCTN1, DCTN2, DDAH1, DDX1, DDX3X, DIP2B, DLAT, DLD, DLG1, DLG2, DLG3, DLG4, DLGAP1, DLGAP2, DLGAP3, DLST, DMTN, DMXL2, DNAJA1, DNAJB4, DNAJB6, DNAJC11, DNAJC13, DNM1, DNM1L, DNM2, DNM3, DOCK10, DOCK9, DPYSL2, DPYSL3, DPYSL4, DST, DSTN, DYNC1H1, DYNC1I1, DYNC1LI2, DYNLL1, DYNLL2, DYNLRB1, DYNLRB2, EEF1A1, EEF1D, EEF1G, EFHD2, EHD1, EHD3, EIF4A2, ELMO2, ENO1, ENO2, ENO3, ENPP6, EPB41, EPB41L1, EPB41L3, EPHA4, EPPK1, EPRS1, EPS15L1, ERC1, ERC2, ESYT1, EVL, EXOC1, EXOC2, EXOC3, EXOC4, EXOC8, EZR, FAM241B, FARP1, FARSA, FARSB, FASN, FBXO41, FKBP8, FLNA, FLOT1, FLOT2, FMN2, FMNL2, FMNL3, FSCN1, FSD1, FTH1, FYN, GABBR2, GABRA1, GAP43, GAPDH, GDI1, GDI2, GFAP, GIT1, GJA1, GLIPR2, GLUD1, GLUL, GNA13, GNAI2, GNAO1, GNAS, GNAZ, GNB1, GNB2, GNB4, GNL1, GNPAT, GOLGA7B, GOT1, GPHN, GPI, GPR158, GPRC5B, GPRIN1, GRIA1, GRIA2, GRIA3, GRIN1, GRIN2B, GRIN2D, GSN, GSTM3, HADHA, HADHB, HAPLN2, HCK, HK1, HOMER1, HSD17B4, HSP90AA1, HSP90AB1, HSPA12A, HSPA1A, HSPA1B, HSPA1L, HSPA2, HSPA4, HSPA4L, HSPA5, HSPA6, HSPA8, HSPA9, HSPB1, HSPD1, HSPH1, ICAM5, IDH2, IGSF21, IGSF8, IMMT, INA, IPO5, IQSEC1, IQSEC2, IRGQ, ITSN1, KBTBD11, KCTD12, KCTD8, KIAA0408, KIAA1217, KIAA1549L, KIF1A, KIF21A, KIF2A, KIF5A, KIF5B, KIF5C, KLC1, KLC2, KPNB1, KRAS, L1CAM, LAMTOR1, LANCL2, LDHA, LDHB, LIMCH1, LIN7B, LIN7C, LLGL1, LMO7, LMTK3, LRPPRC, LRRC47, LRRC7, LSAMP, LYN, LYNX1, MACF1, MAOA, MAOB, MAP1A, MAP1B, MAP1LC3A, MAP2, MAP2K1, MAP4, MAP6, MAP6D1, MAP7D1, MAPK3, MAPRE2, MAPRE3, MAPT, MARK2, MBP, MDH1, MDH2, MINK1, MOG, MPP2, MSN, MT-CO2, MTCH2, MTDH, MTHFD1, MYH10, MYH11, MYH14, MYH9, MYL6, MYL6B, MYO18A, MYO1D, MYO5A, MYO6, NAPA, NAPB, NAPG, NCAM1, NCAM2, NCAN, NCDN, NCKAP1, NCKIPSD, NDUFA13, NDUFA2, NDUFA7, NDUFB10, NDUFB6, NDUFB7, NDUFS1, NDUFS2, NDUFS3, NDUFS7, NDUFV2, NEFH, NEFL, NEFM, NEGR1, NFASC, NIPSNAP1, NIPSNAP2, NLGN2, NME1, NNT, NPEPPS, NPTN, NRCAM, NRXN1, NSF, NSFL1C, OGDH, OGT, OMG, OPA1, OPCML, OXCT1, OXR1, PABPC1, PACS1, PACSIN1, PAICS, PAK1, PALM, PALM2AKAP2, PBXIP1, PCBP2, PCLO, PCMT1, PDCD6IP, PDE2A, PDHA1, PDHB, PEA15, PEBP1, PFKL, PFKM, PFKP, PGAM1, PGD, PGK1, PHB1, PHB2, PHGDH, PI4KA, PIN1, PIP4K2A, PIP4K2B, PKM, PKP4, PLCB1, PLD3, PLEC, PLP1, PLXNA1, PLXNA4, PPFIA1, PPFIA2, PPFIA3, PPFIA4, PPIA, PPP1CA, PPP1CB, PPP1R12A, PPP1R7, PPP1R9B, PPP2R1A, PPP3CA, PPP3CB, PRDX1, PRDX2, PRDX5, PRKAR1A, PRKAR2A, PRKAR2B, PRKCG, PRKDC, PRPH, PSD, PSD3, PTK2B, PTPN11, PTPN23, PTPRD, PTPRS, PTPRZ1, PURA, PYCR3, PYGB, QDPR, RAB10, RAB13, RAB15, RAB1A, RAB1B, RAB35, RAB3A, RAB3GAP2, RAB5B, RAB5C, RAB6A, RAB6B, RAB7A, RAC1, RALA, RAP1A, RAP1GDS1, RAPGEF2, RAPGEF4, RASAL1, RBX1, RGS7, RHOG, RIMBP2, RIMS1, RMDN3, ROCK2, RPH3A, RPL12, RPL14, RPL38, RPL7, RPL8, RPLP0, RPN1, RPS13, RPS14, RPS18, RPS19, RPS25, RPS27, RPS3, RTN1, RTN4, RUFY3, RYR2, SACM1L, SAMM50, SBF1, SCAI, SCCPDH, SCFD1, SCRIB, SCRN1, SEC22B, SEPTIN10, SEPTIN11, SEPTIN3, SEPTIN4, SEPTIN6, SEPTIN7, SEPTIN8, SEPTIN9, SFN, SFXN1, SFXN3, SFXN5, SGIP1, SH3GL1, SH3GL2, SH3GLB2, SHANK1, SHANK2, SHANK3, SIRPA, SLC1A3, SLC25A11, SLC25A12, SLC25A13, SLC25A18, SLC25A22, SLC25A26, SLC25A3, SLC25A4, SLC25A5, SLC27A4, SNAP25, SNAP91, SND1, SNTA1, SNTB2, SNX27, SNX4, SORBS1, SORBS2, SPECC1, SPIRE1, SPTAN1, SPTB, SPTBN1, SPTBN2, SPTBN4, SRC, SRCIN1, SRI, SRPRA, STIP1, STOM, STX1A, STX1B, STX7, STXBP1, STXBP3, SUCLA2, SYN1, SYN2, SYN3, SYNGAP1, SYNGR3, SYNJ1, SYNPO, SYP, SYT1, SYT5, SYT7, TAGLN3, TAOK1, TAOK2, TBC1D24, TBCB, TCP1, TFAM, TJP1, TJP2, TLN1, TLN2, TMOD1, TMOD2, TNC, TNR, TOLLIP, TOM1L2, TOMM20, TOMM70, TPI1, TPM1, TPM3, TPM4, TPPP, TRAP1, TRAPPC3, TRAPPC9, TRIM2, TRIM3, TTC7B, TUBA1A, TUBA1B, TUBA4A, TUBB2A, TUBB2B, TUBB3, TUBB4B, TUFM, TVP23A, TXNL1, UBA1, UBC, UBE2N, UBE2V2, UCHL1, UNC13A, UQCRC1, UQCRC2, VAMP2, VAPA, VAPB, VCAN, VCL, VCP, VDAC1, VDAC2, VDAC3, VIM, VPS11, VPS35, VPS52, VSNL1, WASF1, WASF3, WASL, WDR7, YES1, YWHAB, YWHAE, YWHAG, YWHAH, YWHAQ, YWHAZ

Column: pone.0148039.s004.xlsx-S4_Table-Unnamed_2
Genes (604): ABCG4, ABHD12, ACCSL, ACKR1, ACO1, ACOT6, ACSL4, ACSL5, ACTA2, ACTL7B, ACTN1, ADAMTS1, ADAMTS10, ADAMTS3, ADAMTS6, ADCY7, ADGRE1, ADGRE3, ADGRF4, ADGRL2, AFG2A, AHNAK2, AK9, AKAP9, AKT1, AKTIP, ALAS1, ALCAM, ALDH16A1, ALDH1L2, ALDH5A1, ALMS1, ALOX15, ALS2CL, AMZ1, ANAPC5, ANK1, ANKRD22, ANKRD50, ANO9, AOX1, AP2A2, AP3D1, APOL5, ARAP1, ARFGEF3, ARHGEF10, ARHGEF11, ARHGEF15, ARHGEF38, ARID1B, ARID2, ARRDC1, ARSL, ASAP1, ASH1L, ASTL, ASXL1, ATG12, AXL, BACC1, BAIAP2, BCAT1, BCORL1, BIRC6, BLTP1, BNIP5, BRPF1, BRSK1, BTNL2, C1orf185, CA10, CABIN1, CACNA1S, CAMK4, CANX, CAPN15, CAPN5, CAPN9, CARD6, CASP4, CBR4, CBX8, CCDC136, CCDC137, CCDC30, CCDC39, CCDC47, CCT8L2, CD14, CD163, CD163L1, CDCA7, CDCA7L, CDH5, CEACAM18, CELF2, CELSR3, CENATAC, CEP164, CEP290, CERK, CES4A, CFAP65, CHD4, CHMP2A, CHSY1, CIC, CIT, CLCN1, CLEC16A, CLEC3A, CLIC5, CLNS1A, CLPX, CLSPN, CMPK2, CNNM3, CNTN3, COG7, COL15A1, COL27A1, COL3A1, COL6A2, COX4I1, CR1L, CRYBG3, CSMD2, CSPG4, CTNNA2, CUL3, CUZD1, CYTH1, DAB2IP, DAGLB, DCHS2, DCST1, DDHD2, DDX10, DGCR2, DHX8, DICER1, DLG1, DLG2, DLL4, DMD, DNAH1, DNAH9, DNAJC6, DNASE1L2, DORIP1, DPEP2, DPM1, DPYD, DSCAM, DUOXA1, DUOXA2, DUSP15, DVL1, EDEM2, EEF2K, EFTUD2, EGFL7, EIF4ENIF1, EIF5, EMC1, EML6, EP300, EPB41, EPB41L1, EPC1, EPHA2, EPPK1, EPYC, ERBB2, ERF, ESAM, ESCO2, ESPN, ESR2, EVC2, EVI5L, EXD3, EXTL1, FABP4, FADS2, FAM13C, FAM3D, FARSA, FASTKD5, FAT4, FBXL18, FBXL19, FBXO31, FBXO39, FBXO7, FCGBP, FCGR3B, FHIP2A, FHIP2B, FKBPL, FN1, FN3KRP, FOXRED1, FSD1L, GDPD5, GFOD1, GIT1, GLI2, GLI3, GNAO1, GNB2, GNB5, GPR153, GPRIN3, GRID2, GRIN2A, GTF3C2, GTPBP3, GXYLT2, H1-4, H2AC11, H2AZ2, H4C9, HACL2, HAUS6, HAUS8, HECTD1, HIVEP3, HLA-C, HMGCR, HPS3, HSP90AA1, HSPA8, HTATSF1, HTR2A, HTR7, HUWE1, IER2, IFNAR2, IFT140, IFT81, IGFL2, IGSF22, IKBIP, IL36B, INO80, INPP5A, INSRR, INTS10, INTS6, IQSEC3, IRS1, ITGA6, ITM2B, ITM2C, ITPR1, ITSN1, JARID2, KCNH6, KCNQ5, KCTD6, KDM2B, KDM5C, KIF13B, KIF14, KIF18A, KIF1A, KIF6, KLF12, KLHDC1, KLHL17, KLHL20, KMT2C, KPNA1, KRT15, KRT20, KRT25, KRT82, KXD1, LAMA1, LAMA2, LAMA4, LARP7, LCT, LENG1, LHX6, LIAT1, LIMD1, LIPK, LLGL2, LPAR3, LRP1, LRP4, LSM3, LUZP1, MACF1, MAGEC1, MAGT1, MAMDC4, MAML2, MAPK8, MARK4, MBTPS1, MED29, METTL14, MIF, MKI67, MOV10, MPG, MRC2, MTG2, MTOR, MUC17, MUC5B, MUC6, MYADML2, MYBPHL, MYH10, MYH11, MYH7B, MYH9, MYO18A, MYO18B, MYOF, MYOZ2, NALCN, NAP1L2, NBEA, NCKIPSD, NEB, NFASC, NHERF1, NIPAL3, NIPBL, NLRC5, NLRP1, NME8, NOS2, NOS3, NPRL2, NR0B2, NR2E3, NRIP1, NRXN1, NSD1, NUMA1, NUP210, NUP37, NUP42, NUP54, NVL, NXF3, NYNRIN, OBSCN, OR4C46, P2RY2, PAG1, PAPPA2, PAQR8, PAQR9, PARM1, PAX5, PBX1, PCDH10, PCDHAC2, PCNT, PCNX3, PDCD11, PDE3B, PDE4DIP, PDZD2, PEX1, PHC2, PHF19, PHF23, PHF7, PHLDB1, PI15, PIK3C2B, PIK3CB, PIK3R3, PITPNM1, PLA2G12B, PLCL2, PLEKHA6, PLEKHH1, PLXNA1, PMFBP1, PML, POGZ, POLL, POM121C, POMT1, PPP1R14D, PRDX6, PRELID3B, PRKCB, PRRC2A, PRRC2C, PRSS38, PRUNE2, PSAP, PSAPL1, PSG2, PSMD2, PSPC1, PTAFR, PTK2B, PTPN3, PTPRF, PTPRG, PTPRJ, PTPRM, PUF60, PYCARD, RAD54L2, RANBP6, RARG, RASGRP1, RASSF5, RB1CC1, RECK, RELN, RFX3, RGL2, RGS12, RHBDF1, RIF1, RIMS1, RPL5, RPUSD3, RRP1B, RUNDC3B, RYR3, SACK1C, SAFB2, SAMTOR, SAP30BP, SAXO6, SBNO1, SCN2A, SCRN1, SDF4, SEC31A, SGSM2, SH3TC2, SHANK1, SHKBP1, SHOX2, SHROOM1, SLC13A1, SLC17A1, SLC19A2, SLC25A12, SLC26A8, SLC4A8, SLC5A7, SLC6A17, SLC7A6, SMAD7, SMAP2, SMARCC2, SMTNL1, SND1, SOAT1, SON, SORBS2, SPAG9, SPATA22, SPDYC, SPEG, SPIB, SPOUT1, SPTBN5, SQLE, SRCIN1, SSBP3, SSH2, STAC2, STAG1, STAP2, STARD13, STK10, STK38L, STT3B, SULF2, SULT1B1, SYNE1, SYNGAP1, SYVN1, SZT2, TAF13, TAF1C, TAF7L, TAF9, TANC1, TANC2, TAS2R3, TBC1D10B, TBC1D14, TBXA2R, TCP11L2, TEKT5, TEP1, TEX15, TFAP2D, TFG, TGM2, TGM6, THBS1, THRAP3, TINF2, TLK1, TLR3, TLR5, TLR7, TM9SF3, TMEM201, TMEM219, TMEM87B, TNFAIP1, TNKS, TNRC18, TNRC6C, TONSL, TOP3B, TP53I13, TPR, TRAK1, TREM2, TRH, TRHR, TRPM1, TRRAP, TSHZ2, TSKS, TSNAX, TSPEAR, TSPOAP1, TSPYL2, TTC28, TTC4, TTK, TTN, TTPA, TUB, UACA, UBQLN1, UBR5, UFL1, UGT1A3, UNC13A, UNC13C, URB1, URB2, USF3, UTRN, VIRMA, VN1R4, VPS13A, VPS13C, VPS35L, VPS39, WARS1, WDR11, WDR64, WIZ, WRN, XIRP2, XKR6, XKR9, XPO7, XPOT, XPR1, YAE1, YARS1, YTHDC1, YWHAZ, ZBTB40, ZBTB45, ZC3H10, ZC3H6, ZDHHC5, ZEB1, ZFR, ZMYND11, ZNF133, ZNF229, ZNF326, ZNF407, ZNF426, ZNF445, ZNF480, ZNF518B, ZNF530, ZNF532, ZNF536, ZNF551, ZNF565, ZNF607, ZNF721, ZNF77, ZP4

Column: pone.0148039.s004.xlsx-S4_Table-Unnamed_3
Genes (83): ABCB1, ABCC8, ADGRV1, ALDH5A1, ALDH7A1, ARHGEF9, ARX, ATP1A2, ATP6AP2, CACNA1A, CACNA1G, CACNA1H, CACNB4, CASR, CDKL5, CHRNA2, CHRNA4, CHRNA7, CHRNB2, CHRNB4, CLCN2, CLN3, CLN5, CLN8, CNTNAP2, COG7, CSTB, DCX, EFHC1, EFHC2, EPM2A, FLNA, GABRA1, GABRA4, GABRB3, GABRD, GABRE, GABRG2, GABRP, GRIA3, GRIN2A, HCN2, KCNA1, KCNJ10, KCNJ11, KCNJ3, KCNMA1, KCNQ2, KCNQ3, KCTD7, LGI1, MECP2, MT-ATP6, MT-CO2, MT-CO3, MT-CYB, MT-ND1, MT-ND3, MT-ND4, MT-ND5, MT-ND6, MTTP, NHLRC1, PAFAH1B1, PCDH19, POLG, PPT1, PRICKLE1, RAB33B, RELN, SCN1A, SCN1B, SCN2A, SLC1A3, SLC2A1, SRPX2, TK2, TSC1, TSC2, TUBA1A, UBE3A, VLDLR, ZEB2

Column: pone.0148039.s004.xlsx-S4_Table-Unnamed_4
Genes (72): ABAT, ADGRV1, AR, ARC, ARHGEF10, ARHGEF9, ATP10A, ATP1A2, ATP2A2, ATP6AP2, CACNA1E, CACNA1I, CACNB1, CACNB4, CHRNA2, CHRNA4, CHRNB2, CLCN2, CLIC5, CLN8, CNTNAP2, CST3, CSTB, DCX, DLGAP2, GABBR1, GABBR2, GABRA1, GABRB2, GABRB3, GABRE, GABRG2, GRIA1, GRIA2, GRIA3, GRIK1, GRIK2, GRM1, GRM2, GRM3, GRM4, GRM7, HOMER1, KCNA1, KCNIP3, KCNJ10, KCNJ3, KCNJ6, KCNK9, KCNQ2, KCNQ3, KCNV1, LGI1, LGI2, LGI3, LRRC1, MAPK10, NOS1, OPRM1, OXT, PDYN, RTN4, SCN1A, SCN1B, SLC1A2, SLC1A3, SLC25A22, SYN1, TF, TSC1, TSC2, VIP

Column: pone.0148039.s004.xlsx-S4_Table-Unnamed_5
Genes (126): ABAT, ABCB1, ABCC8, ADGRV1, ALDH5A1, ALDH7A1, AR, ARC, ARHGEF10, ARHGEF9, ARX, ATP10A, ATP1A2, ATP2A2, ATP6AP2, CACNA1A, CACNA1E, CACNA1G, CACNA1H, CACNA1I, CACNB1, CACNB4, CASR, CDKL5, CHRNA2, CHRNA4, CHRNA7, CHRNB2, CHRNB4, CLCN2, CLIC5, CLN3, CLN5, CLN8, CNTNAP2, COG7, CST3, CSTB, DCX, DLGAP2, EFHC1, EFHC2, EPM2A, FLNA, GABBR1, GABBR2, GABRA1, GABRA4, GABRB2, GABRB3, GABRD, GABRE, GABRG2, GABRP, GRIA1, GRIA2, GRIA3, GRIK1, GRIK2, GRIN2A, GRM1, GRM2, GRM3, GRM4, GRM7, HCN2, HOMER1, KCNA1, KCNIP3, KCNJ10, KCNJ11, KCNJ3, KCNJ6, KCNK9, KCNMA1, KCNQ2, KCNQ3, KCNV1, KCTD7, LGI1, LGI2, LGI3, LRRC1, MAPK10, MECP2, MT-ATP6, MT-CO2, MT-CO3, MT-CYB, MT-ND1, MT-ND3, MT-ND4, MT-ND5, MT-ND6, MTTP, NHLRC1, NOS1, OPRM1, OXT, PAFAH1B1, PCDH19, PDYN, POLG, PPT1, PRICKLE1, RAB33B, RELN, RTN4, SCN1A, SCN1B, SCN2A, SLC1A2, SLC1A3, SLC25A22, SLC2A1, SRPX2, SYN1, TF, TK2, TSC1, TSC2, TUBA1A, UBE3A, VIP, VLDLR, ZEB2

Column: pone.0148039.s004.xlsx-S4_Table-Unnamed_6
Genes (110): ACOXL, AFF3, AIRE, ANKRD55, ANO8, ANXA3, APOM, ARID5B, ATG5, ATM, BAG6, BLK, BTNL2, CASTOR1, CCL21, CCR6, CD226, CD28, CD40, CD83, CDK12, CDK5RAP2, CDK6, CLNK, CSF2, CSF3, CTLA4, CXCR5, DDA1, DPP4, EOMES, EXOC2, FADS2, FAM107A, FAM167A, FLACC1, FLI1, FNDC1, GATA3, GRHL2, HAUS3, IFNGR2, IKZF3, IL2RA, IL6R, IRF4, IRF5, JAZF1, LBH, MACIR, MECP2, MICA, MMEL1, MTF1, NEUROD2, NFKBIE, P2RY10, P4HA2, PADI4, PDE2A, PHF19, PHTF1, PLCL2, PLD4, PPIL4, PRKCH, PTGDR, PTPN2, PTPN22, RABEP1, RAD51B, RASGRP1, RBPJ, REL, RPLP1, RPP14, RTKN2, RUNX1, SESN3, SFTPD, SH2B3, SMIM20, SMIM21, SORL1, SPRED2, STAG1, STAT4, SUOX, SYNGR1, TAGAP, TEC, TMEM17, TNFAIP3, TNFRSF14, TNFRSF9, TNPO3, TPD52, TRAF1, TSBP1, TXNDC11, TYK2, UBASH3A, UBE2L3, UTS2, WDFY4, YDJC, YPEL5, ZC3H7A, ZNF365, ZNF516

Column: pone.0148039.s004.xlsx-S4_Table-Unnamed_7
Genes (84): ADAM29, ANKLE1, AP4B1, AQP4, AREG, ARHGEF5, ARRDC3, BABAM1, BRCA2, BTC, CCDC170, CCDC88C, CCDC91, CCND1, CDCA7, CDKN2B, CDYL2, CHST9, DCLRE1B, DLX2, DNAJC1, EBF1, ELL, EMID1, ERBB4, ESR1, FGF10, FGFR2, FOXF2, FOXQ1, FTO, GLI2, GPBP1, HNF4G, INHBB, ITGA6, ITPR1, KCNN4, KLF4, LGR6, LSP1, MAP3K1, MCUR1, MDM4, MIER3, MLLT10, MRPS30, MRTFA, NEK10, NRIP1, OVOL1, PAX9, PDE4D, PEX14, PRC1, PTGDR, PTHLH, RAD51B, RALB, RALY, RANBP9, RCCD1, RNF146, SETD9, SLC4A7, SNX32, STXBP4, TAB2, TBX3, TBX5, TCF7L2, TENT5A, TERT, TET2, TGFBR2, TMEM45B, TNP1, TOX3, USP44, UST, ZBED6, ZC3H11A, ZMIZ1, ZNF365

Column: pone.0148039.s004.xlsx-S4_Table-Unnamed_8
Genes (103): ADAMTS9, ADCY5, ADRA2A, AGMO, ANK1, AP3S2, ARAP1, ARL15, BCL6, C2CD4B, CAMK1D, CCNQ, CDC123, CDKAL1, COBLL1, CPS1, CRY2, DMGDH, DMRTA1, DUSP9, EXOC6, FADS1, FAF1, FAH, FEN1, FITM2, FSCN3, FTO, G6PC2, GCC1, GCK, GCKR, GLIS3, GPSM1, GRK5, HHEX, HMG20A, HNF1A, HNF1B, HNF4A, IGF1, IGF2BP2, JAZF1, KCNJ11, KCNK16, KCNK17, KCNQ1, KLF14, LAMA1, LARP6, LGR5, LPP, MADD, MAEA, MC4R, MPHOSPH9, MTNR1B, NOTCH2, NYAP2, OASL, PAX4, PCSK1, PEPD, PHGDH, POU5F1, PPARG, PRC1, PRICKLE2, PROX1, PSMD6, PTGDR, PTPRD, R3HDML, RASGRP1, RBMS1, RND3, RREB1, SDHAF4, SGCG, SGSM2, SLC16A11, SLC16A13, SLC2A2, SLC30A8, SLC6A12, SPRY2, SRR, SSR1, ST6GAL1, TCF7L2, THADA, TP53INP1, TSPAN8, UBE2E2, VPS26A, WFS1, YKT6, ZBED3, ZFAND3, ZFAND6, ZMAT4, ZMIZ1, ZNF800

Column: pone.0148039.s004.xlsx-S4_Table-Unnamed_9
Genes (122): ADAM30, ADRA1B, ANKRD55, ATG16L1, BACH2, BANK1, BOD1, BSN, BTNL2, C1orf141, CARD9, CAVIN1, CCL2, CCL7, CCNY, CDKAL1, CEBPA, CEP43, CEP76, CLN3, CPEB4, CSF2, CUL2, DENND1B, DNMT3A, ELF1, EMSY, ERAP2, FNDC1, FOXD1, FUT2, GATD3, GCKR, GOT1, GPR65, GSDMB, IFNGR2, IKZF1, IL10, IL12RB2, IL18RAP, IL23R, IL2RA, IL3, IPMK, IRGM, ITLN1, JAK2, JAZF1, KCNH8, KSR1, LACC1, LIF, LRRC32, LRRK2, LTA, MAMSTR, MLN, MST1, MUC19, NDFIP1, NKX2-3, NOD2, NOTCH2, NRBP1, NRIP1, OSGIN2, P2RY2, PDGFB, PER3, PHTF1, PLCL1, PPP5C, PRDM1, PTGER4, PTPN2, PTPN22, PTPRK, PUS10, RASGRP1, RBX1, RGS18, RNASET2, RPL3, RSPO3, RTN4RL2, SBNO2, SBSPON, SCAMP3, SKAP2, SLAIN2, SLC22A23, SLC43A3, SLC7A10, SMAD3, SMIM3, SMNDC1, SOCS1, SP140, SPMIP7, STAT3, TAGAP, TCERG1L, THADA, TMEM17, TMEM174, TMEM258, TMEM268, TNF, TNFSF11, TNFSF15, TNFSF18, TNFSF8, TRIB1, TYK2, UBE2L3, ZFP36L1, ZGPAT, ZMIZ1, ZNF300, ZNF365, ZPBP2

Column: pone.0148039.s004.xlsx-S4_Table-Unnamed_10
Genes (84): A1BG, ADCY3, ADCY5, AGMO, AKAP19, ALDH2, ALKAL2, ARAP1, BCDIN3D, BDNF, BLTP3A, BRINP2, C2CD4B, CADM2, CAST, CDKAL1, CHL1, COBLL1, COL6A5, CRY2, CUX2, DGKG, DNAJC27, DPYSL5, EFR3B, ETV5, FADS1, FPGT, FTO, G6PC2, GALNT10, GCK, GCKR, GIPR, GP2, GPR139, GPRC5B, IGF1, ITIH4, KCNQ1, KCTD15, KLF9, KYNU, LINGO2, LPIN2, MADD, MAP2K5, MC4R, MFAP3, MRPL33, MTCH2, MTIF3, MTNR1B, MYL2, NRXN3, NT5C2, NUDT3, NYAP2, OR4C3, OR4S1, PCSK1, PDGFC, PDX1, POC5, PRKD1, PROX1, PTGDR, QPCTL, RPS10, SEC16B, SH2B1, SLC2A2, SLC30A8, SLC39A8, SMC5, STK33, TAF11, TCF7L2, TFAP2B, TMEM18, TNNI3K, YKT6, ZC3H11B, ZC3H4

Column: pone.0148039.s004.xlsx-S4_Table-Unnamed_11
Genes (81): ACBD4, ADAMTS8, ADRB1, APOA5, ARHGAP42, ARL4C, AS3MT, ASMT, ATP2B1, ATXN2, BAG6, BORCS7, BUD13, CABCOCO1, CACNB2, CAPZA1, CASZ1, CCDC71L, CDCA7, CDH13, CNNM2, CPLX3, CSK, CYP17A1, EBF1, ENPEP, FBXL13, FES, FGF5, FIGN, GALNT4, GCKR, GOSR2, GPR39, GUCY1A1, H1-6, HECTD4, HFE, HNRNPA1L3, IRAK1BP1, LNX1, LPL, LRRC7, LRRTM1, MACROD2, MAP4, MECOM, MEI4, MOV10, MTHFR, MYO6, NHLRC2, NPR3, NT5C2, OBI1, PIBF1, PLCD3, PLCE1, PLEKHA7, PLEKHG1, POC1B, PRDM8, PTGDR, RANBP3L, RSPO3, SH2B3, SLC12A9, SLC16A9, SLC39A12, SLC39A8, SOX6, TBX3, TRIB1, TRPM8, ULK3, ULK4, UMOD, ZFAT, ZNF652, ZNF831, ZPR1

Column: pone.0148039.s004.xlsx-S4_Table-Unnamed_12
Genes (255): ACAN, ACBD4, ADAM28, ADAMTS17, ADAMTS3, ADAMTSL3, ADAP2, ADCY3, ADGRD1, ADGRG6, AMZ1, ANKRD13B, ANKS1A, ANTXR1, AOC1, ARSL, ATAD5, BCKDHB, BMP2, BMP6, BNC2, BOD1, C14orf39, C17orf67, C2CD4B, CABLES1, CAMKMT, CASKIN1, CATSPER3, CCDC3, CCDC88A, CCDC91, CD79B, CDC42EP3, CDK6, CENPO, CEP120, CFAP65, CHCHD7, CIAO3, CLIC4, COLGALT2, CPN1, CRADD, CRIPT, CS, CSH1, CSHL1, CTU2, CYP19A1, DCAF16, DCBLD1, DDX6, DIPK1A, DLEU7, DMAC2, DNAJC27, DNM3, DOCK3, DOT1L, DTL, DYM, EFEMP1, EFR3B, EIF2AK3, EPB41L1, EPDR1, ESR1, ETV6, FAM124B, FAM184B, FBLN2, FBLN5, FER, FERD3L, FGF18, FGFR4, FLI1, FNDC3B, FOXO6, FRS2, FTO, FUBP3, FUT2, GAS1, GDF5, GFPT2, GH2, GHSR, GIT1, GNA12, GPC5, GSDMC, H2AC7, H3C4, H6PD, HACE1, HDAC11, HHIP, HIVEP2, HMGA1, HMGA2, HTR1D, ID4, IGF1, IGF1R, IGF2BP3, IGFBP4, IHH, ILRUN, INSR, IPPK, ITPR3, JAZF1, JMJD4, KCNE2, KCNJ12, KCNJ16, KCNQ1, KCTD13, KIF27, L3MBTL3, LCORL, LIN28A, LIN28B, LOXL1, LPAR1, LRRC37B, LTBP1, LTBP2, LYPLAL1, MAML2, MAMSTR, MAP3K3, MC4R, MEF2C, MFAP2, MGAT5, MICA, MICAL1, MLST8, MMD, MTMR11, MYO1F, MYO9A, MYO9B, N4BP2L2, NCKAP5, NFATC4, NFIC, NHEJ1, NME1, NME2, NOA1, NOG, NPPC, NPR3, NUCB2, OR4A5, PAPPA, PAPPA2, PCCB, PCSK5, PDE11A, PDS5B, PIP4K2B, PITX1, PKIA, PLAG1, PML, PNPT1, POLR1F, PPARD, PPIF, PPM1B, PPP2R2A, PRKCA, PRKCZ, PRKG2, PROCR, PSMC3, PTCH1, PTGDR, PTPRJ, PXMP4, QNG1, QSOX2, RAD51B, RASGEF1B, REST, RFT1, RHOD, RIPK3, RPLP1, RSRC1, RYBP, SBNO1, SCMH1, SDR16C5, SENP6, SERPINE2, SERPINH1, SF3B4, SLBP, SLC38A9, SLCO1C1, SLIT3, SMIM23, SMIM29, SOCS2, SOCS5, SPATA31C2, SRRM1, STARD3NL, STAT2, STC1, SUB1, SUCLG2, SUPT3H, SV2A, SYN3, TASOR, TBX4, TEAD1, TENT5A, TET2, TGFB2, TMEM100, TMEM176A, TMEM219, TNXB, TRA2B, TREH, TRIP11, TSEN15, TULP4, UQCC1, VGLL2, VGLL3, WASHC3, WWC2, ZBTB24, ZBTB38, ZBTB7C, ZC3H11B, ZCCHC24, ZFAT, ZMIZ1, ZNF341, ZNF367, ZNF462, ZNF638, ZNF652, ZNF678, ZNRD2

Column: pone.0148039.s004.xlsx-S4_Table-Unnamed_13
Genes (319): ABAT, ADA, ADK, ADNP, ADORA2A, ADRB2, ADSL, AFF2, AGAP1, AGBL4, AGMO, AGTR2, AHI1, ALDH5A1, ALOX5AP, ANK2, ANKRD11, ANXA1, APBA2, APC, AR, ARID1B, ARNT2, ARX, ASMT, ASS1, ASTN2, ATP10A, ATP2B2, AUTS2, AVPR1A, BAIAP2, BCKDK, BICDL1, C4B, CA6, CACNA1C, CACNA1D, CACNA1F, CACNA1G, CACNA1H, CACNB2, CADM1, CADPS2, CAMTA1, CC2D1A, CD44, CDH10, CDH22, CDH8, CDH9, CDKL5, CEP41, CHD2, CHD7, CHD8, CHRNA7, CIMAP1D, CLTCL1, CNTN4, CNTNAP2, CNTNAP4, CNTNAP5, COP1, CREBBP, CTNNA3, CTNNB1, CTTNBP2, CUL3, CXCR3, CYP11B1, DAB1, DAPK1, DCTN5, DCUN1D1, DDX11, DDX53, DEAF1, DHCR7, DIAPH3, DIPK2A, DISC1, DLGAP2, DLX1, DLX2, DLX6, DMD, DMPK, DPP10, DPP6, DPYD, DRD3, DYRK1A, EGR2, EHMT1, EIF4E, EML1, EN2, EPC2, EPHA6, EPHB6, ERBB4, ESR1, ESR2, ESRRB, EXT1, F13A1, FABP5, FBXO33, FBXO40, FEZF2, FGD1, FGFBP3, FHIT, FLT1, FMR1, FOXG1, FOXP1, FOXP2, FRK, FRMPD4, GABRA4, GABRB1, GABRB3, GALNT13, GLO1, GLRA2, GNB1L, GOLM2, GPC6, GPR139, GPX1, GRID2, GRIK2, GRIN2A, GRIN2B, GRIP1, GRPR, GSTM1, GTF2I, HDAC4, HEPACAM, HLA-A, HMGN1, HNRNPH2, HOXA1, HOXB1, HRAS, HS3ST5, HSD11B1, HTR1B, HTR2A, HTR3A, HTR3C, ICA1, IL1R2, IL1RAPL1, IL1RAPL2, IMMP2L, INPP1, ITGA4, ITGB3, ITGB7, JMJD1C, KATNAL2, KCNJ10, KCNMA1, KCTD13, KHDRBS2, KIAA1586, KMT5B, LAMB1, LAMC3, LMX1B, LRFN5, LRP2, LRRC1, LZTS2, MACROD2, MAOA, MAP2, MAPK3, MARK1, MBD1, MBD3, MBD4, MBD5, MCPH1, MDGA2, MECP2, MEF2C, MET, MRTFB, MSR1, MTF1, MTHFR, MYO16, MYO1A, NBEA, NCKAP5L, NDUFA5, NF1, NFIA, NIPBL, NLGN1, NLGN3, NLGN4X, NLGN4Y, NOS1AP, NOS2, NPAS2, NRCAM, NRP2, NRXN1, NRXN2, NRXN3, NSD1, NSMCE3, NTNG1, NTRK1, NTRK3, NXPH1, OPHN1, OPRM1, OR1C1, OXTR, PCDH10, PCDH19, PCDH9, PDZD4, PECR, PER1, PIK3CG, PINX1, PITX1, PLCD1, PLN, POGZ, PON1, PPP1R1B, PPP1R3F, PRKCB, PRKN, PSD3, PSMD10, PTCHD1, PTEN, PTGS2, PTPN11, RAB39B, RAI1, RAPGEF4, RB1CC1, RBFOX1, RBMS3, REEP3, RELN, RGS7, RHOXF1, RIMS3, ROBO1, RORA, RPL10, RPS6KA2, SATB2, SCN1A, SCN2A, SDC2, SEMA5A, SETD2, SETD5, SEZ6L2, SH3KBP1, SHANK1, SHANK2, SHANK3, SLC1A1, SLC25A12, SLC30A5, SLC38A10, SLC4A10, SLC6A4, SLC6A8, SLC9A6, SLC9A9, SND1, SNTG2, SOX5, ST7, STK39, SYN1, SYNE1, SYNGAP1, SYT17, TBC1D5, TBL1X, TBL1XR1, TBR1, TBX1, TDO2, TERB2, TLK2, TMLHE, TNIP2, TSC1, TSC2, TSN, TSPAN7, TSPOAP1, UBE2H, UBE3A, UBE3B, UBR7, UPF3B, VASH1, VPS13B, WNK3, WNT2, ZBTB20
